Paper: PMC13289437
Gene lists read by software from the paper's tables and supplementary files (Rummagene). Names were converted to human gene symbols, whatever the organism studied; row order is not kept.

Column: 13148_2026_2132_MOESM6_ESM.xlsx-Sheet1-Unnamed_1; 13148_2026_2132_MOESM6_ESM.xlsx-Sheet1-Unnamed_1
Genes (766): JUN, PDE4A, SIGLEC14, PPP1CB, PPCDC, TDP2, HLA-DQA2, HBS1L, TNIP1, NLRC5, VPS13B, NLRP3, CUBN, CXCL5, P2RY11, MAPK1, GP1BA, ZNFX1, CEACAM6, JAK2, IQGAP1, HMGB1, CAT, PLEK, RAPGEF3, CD163, PGM3, ANXA1, MUC4, MTHFD1, GPBAR1, VAV1, STK4, GRN, CXCL1, CXCL6, S1PR4, STEAP4, ETS2, TCIRG1, EPS15L1, ACKR3, GPR84, DNASE1, SLC35A1, STX11, ITGAL, MTRR, FASLG, IL6, KMT2E, NID1, TNFRSF8, SRP19, STAT3, HSPG2, MAP3K5, SERPINA1, ARRB2, TLR9, SLC46A2, NFKBIE, TCN2, ALOX12, IFNG, GFI1, F11R, CFH, STX4, RPP25, FBXW7, PML, CTNNB1, JAML, SULF2, PTK2, ITGB3, PIK3CB, ZBP1, CD47, TCF3, CD33, SFTPD, APBB1IP, GSR, STAT5B, CAMK1D, AKR1B1, RPS19, IL4R, CEBPA, VDR, PTK2B, CSF1R, PIK3R1, SPN, GNAI1, RFXANK, FPR3, PRKCB, RPS14, AKT2, ADGRE5, VCL, PXN, TARS1, MYC, RREB1, GSS, LCN2, MYH10, FTH1, NCF4, CTC1, ARRB1, SRGN, RASGRP1, RARA, CD93, CBL, P2RX1, DDX39B, IKBKB, RPS20, CXCR2, MAP3K1, CPNE2, ADAM17, ARHGAP45, RASGRP2, CUX1, COPA, SIGLEC9, DNAJC21, ALOX5AP, RFX5, BID, FN1, TPMT, CHIT1, ARPC5, FANCG, DDX27, NAMPT, ARHGAP25, ITGA9, BCL2L1, CDKN3, CASZ1, MYH11, VSTM1, LRBA, NDUFA6, ACKR1, MMP8, IRF3, STAT5A, ERCC2, GRK5, EIF2AK3, PLPP6, PGLYRP1, ARPC2, NLRP12, CARD9, NCKAP1L, AP3B1, COPS8, CASP3, MAPK3, SELL, HAVCR2, HGF, COG4, ANXA11, PIK3R5, AGA, TUSC2, RPS24, VCAM1, MVK, PIP5K1A, MMACHC, ETV6, PTPN22, PFKFB3, RPLP1, EDN3, BST1, BAX, GSDMD, CASP8, MAP3K14, BCL2L11, DNASE1L3, SH2B3, RHOH, BSG, NBEAL2, TGFA, BCL6, FCER1G, RNASE2, IL1R1, COX5A, PLEKHO2, TNFAIP6, FCGR3B, RIPK1, HLA-B, CIITA, MYLK, CCR7, CFD, CYBC1, SFXN4, GPANK1, FAS, ETS1, IL1R2, LTB4R, SLC22A4, ABCD4, LAIR1, LTF, RHOG, NUMA1, CTSB, NOD2, SLC11A1, TOM1, PPARG, PTEN, IL18, CD34, RIPOR2, RAB37, LBR, MMAA, RPL15, ACE, AP1S3, FANCA, CEACAM4, CXCR1, MAPK14, SLPI, TRPV4, KDM6B, HCK, SLC35C1, S100A8, TRPM7, TIMP2, FGR, CEBPB, VWF, LY6G5B, RPL8, TNFAIP3, CFL1, RBSN, MAL, CCR5, RPL31, TET2, RUNX1, AOAH, CTSC, ITGAM, CTLA4, EGF, PLD1, MIF, CD83, PI3, PTPRJ, PTX3, TRIB1, IL32, PLXNC1, OLFM4, MMP25, MAP4K4, ENO1, DEFA4, PRTN3, ARG1, RAC2, TNFRSF1B, THBS1, MCL1, TRPM2, HAVCR1, LILRB2, AK2, TMEM147, S100A12, ANXA5, UBE2L3, GNG7, TNFSF13B, CXCR4, CD28, ICOS, PRDX2, STOM, LYN, CCR2, PROC, NOS3, CD36, FCAR, IKZF1, SIRPB1, CCL8, NLRC4, CDK6, GNG2, IL6R, PRSS57, PLA2G6, HLA-DMA, STXBP3, ACTN1, PADI4, RPS10, ZNF266, KRAS, KIAA0513, VNN1, F2RL1, CD68, IRF1, CTSD, CSK, ATF6B, SERPINB6, P2RY2, ADRB2, ANKRD50, VNN2, PLA2G4A, HPSE, RPS26, ASXL1, TYROBP, MMP1, B2M, PRF1, STK11, CSNK2B, FIBP, DYNLT1, NFKBIA, PTPRC, CEBPE, ORM1, CSF1, MYB, CARS1, MFSD11, SMARCD2, IL7, LEP, TKT, ARPC1B, RAP1A, PDE4B, GBP1, HK3, GUSB, TMC6, TRAF3, EEPD1, GTF2E2, JAK3, FCGR2A, ERN1, GNAI2, CCND3, VASP, TYK2, CXCL8, PNP, NBAS, C4A, LCP2, RAPGEF5, ACTN4, CCRL2, TBK1, CYBA, THADA, ROCK1, ESM1, MTHFR, TMBIM1, MAPK8, CPNE3, TIAM1, JAM3, CTSS, MMP9, CHI3L1, F2R, ST3GAL4, PIP5K1B, PREX1, C3, TCN1, LAMTOR2, DOP1A, NCF2, MFN2, GSN, ADORA2A, FIP1L1, SIGLEC10, CTSL, GAPDH, IL17RA, PRSS3, FOS, TMEM229B, NEU1, ATG7, SLC45A4, SELENOK, THBD, RELA, TF, MED24, GALNS, ICAM1, C5, CIRBP, CD63, MYO18A, ENTPD1, TUBB, CANT1, KLF2, BMP6, DIAPH1, TP53, FCGR1A, SLC19A1, RETN, PCCB, NLRP6, STAT4, SETBP1, MICA, MYH9, PF4V1, FGL2, TNXB, NFE2L2, MPO, RPL11, NFKB1, ZNF350, DECR1, MME, IL10, ADAM10, NR3C1, IRF2BP2, CXCL10, ORMDL3, VIM, CAPN1, ANGPT1, UNC13D, NHSL1, PGD, LGALS3, PRKCA, AGER, LSP1, CLU, GZMA, ACTR2, IL2RB, TFRC, CREG1, ABL1, OXER1, SLC9A1, TREM1, CSTB, SYK, HLA-DRB5, VAMP1, ARHGAP26, CSF3R, ITGAX, INPP5D, PRKCZ, NFAM1, S1PR2, ITGA4, CCR1, SPHK1, BCL2, SERPINB1, ALB, LTA4H, CD55, OTULIN, SRC, MRTFA, HP, MCEMP1, PLAU, SELP, IL1B, HAX1, PRAM1, SPP1, C1R, ERCC3, CASP10, ITGB2, LPCAT1, CDC40, SF3B1, PIK3CD, FGGY, IRAK4, TLR2, ADCY10, IL18RAP, CXCL9, CLEC7A, WDR1, SLC46A1, DDOST, ALOX5, CSE1L, SIGLEC7, CTSG, PSTPIP1, PLSCR1, FTL, S100A9, SOD1, PMM2, GPI, SOCS1, IL4, PRKCD, ADA2, HLA-DQB1, FCGR3A, FPR2, TNF, FCN1, CD40, ICAM2, CCDC174, CBS, IL6ST, PTPN1, COTL1, CCDC25, OLR1, GZMM, CDH1, DOCK8, SERPINE1, PLCG2, CRISP3, F5, ANXA3, CLEC12A, CD177, SSH2, NFATC1, ELANE, MPL, LEPR, RIPK2, STXBP2, BPI, PTGS2, CD86, SCYL1, NABP1, CNN2, EPHB2, CASP1, HSPA1B, CCR3, FOXO1, CDKN1B, CSF2RB, CDKN1A, DPP4, FPR1, AP3D1, ITGB1, PF4, EDN1, LMNB1, CPNE1, MMUT, PRDX1, TONSL, SELPLG, CEACAM3, MYD88, SERPINC1, TNFRSF10C, TLR1, GZMB, PLAUR, RNASE3, IL18R1, SERPINB9, ACTB, CR1, HIF1A, TICAM1, EFL1, S1PR1, STAT1, RELB, MSL1, TNFSF10, LTBR, TNFRSF1A, CYCS, MTOR, DEFA3, IL1RN, WASF2, MAN2B1, NAPA, NCF1, AQP9, RAB7A, TLR3, BCL2A1, CRISPLD2, FTCD, CD4, JAGN1, ANPEP, RAP1B, SPPL2A, PSEN1, SLC44A2, PSMD3, TLR4, SBDS, MAPK13, CD274, LYST, ANAPC1, GATA2, HLA-DRB1, MTHFD2L, IL2RA, SRP54, CD14, C3AR1, CCL2, MUC1, FNBP1L, ACP1, NRAS, CST3, FANCD2, GPX4, SLC9A8, PTPN11, CYTH1, G6PC3, CHUK, DHRS7B, CD44, FLT3, CD59, WHAMM, HCAR2, VAMP2, C5AR1, WRAP53, HLA-DPA1, ADA, HMOX1, SRSF2, NOS2, CXCL16, RIN3, PGAM1, ICAM3, HLA-C, SIRPA, ATP6V0A2, ADGRG3, UBXN4, ZFP36L2, C1QA, IL15, CD79B, ARFGEF2, LYZ, MECOM, PTAFR, PLCG1, MDM4, RSL24D1, SLC37A4, FGF2, AKT1, RAB27A, MAP2K1, PIK3CG, RPS28, PNN, JAK1, USB1, CASP9, FERMT3, IL7R, HLA-G, P2RX7, VEGFA, TLN2, IL15RA, REL, FCGR2B, AMN, WIPF1, PRMT2IP, FFAR2, RPS29, RAC1, PTGS1, CD53, SP1, LGALS1, TLE3, CD69, BCR, CLPB, SNAP23, ADAM8, LMBRD1, GPR35, HLA-DPB1, SLC22A17, MEFV, ADGRE2, SPI1, CDC42, MAPKAPK2, SAMD9L, GSDMB, CLEC4A, PRKAR1A, HLA-DQA1, TOLLIP
